Gene lists read by software from the paper's tables and supplementary files (Rummagene). Names were converted to human gene symbols, whatever the organism studied; row order is not kept.

Genes (79): TXNDC9, TSPAN8, GYPA, WFDC10A, LRFN2, OARD1, PRDM9, DCAF12L1, GFRA3, RXFP4, AKAP19, OR13F1, OR10G4, ARGFX, GRIN1, TAS2R39, ZBTB34, ZNF814, RAB39B, SCG2, ZNF682, HAUS1, FZD3, EPB41, HEPH, NLRP11, ZNF705A, VBP1, ZNF141, ZNF529, OR2L3, VN1R5, TECTB, EMB, MIA, CYP4F2, LRIT1, SLC5A9, TCEAL9, VPS54, OR52A1, MUC17, MTBP, ZNF711, TRAPPC2, TRAT1, NR1H4, OR8K3, SLAMF6, CRYBB3, GSDMA, LCN1, CDH19, CDC14C, OR2H2, SYCE2, ABCG8, S100P, DEFB109B, PIRT, ZNF107, FAM24A, OR6C75, TFAP2A, SPOCK2, TTC39B, SP5, IL1RAPL2, PGPEP1L, TMSB15A, DRC2, GSTT4, DEFB124, OR13A1, PRL, OR4Q3, ZNF257, CCT6B, TRMT13
Column: pone.0139342.s004.xlsx-16_hr_fold_1_2_p_0_05-Gene_Symbol; pone.0139342.s002.docx-0-Gene_Symbol
Caption: (XLSX)  Click here for additional data file

Genes (79): HAND1, IL3RA, NMRK1, BAIAP2L1, DBF4, MROH9, DPYS, SERPINB11, KRTAP10-7, MMP8, OR4C13, EXOC3L1, CYP24A1, C1orf210, PCDHB8, PAGE2, KRTAP13-2, KRTAP26-1, CCL8, MKRN3, ABHD3, SLC5A10, GUCY2C, OR2T10, MRPS22, AK9, TP53TG3, ACKR3, OR10H2, CD1E, PCDH15, CACNG2, AGBL2, BIRC5, TM4SF19, OR1S2, FRG1, CDNF, ASB4, KCNE1, UBD, MAP3K14, TMEM187, ZNF852, RIMKLA, RFPL4A, EPCAM, HLA-DQB1, FKBPL, KCNH1, SLC5A8, PGC, OR10Z1, BCHE, NPR3, CNBD2, MRTFB, ZNF630, FBXO16, HEMGN, INSL4, THEM5, MYO1G, FRMPD4, ARAP2, PPFIA2, ATL3, TUBB4B, KCNG3, NXPH1, SULT1C2, RHO, CATSPERT, DPEP1, DNAJB7, CLRN2, VPREB3, SHISA6, UPK1A
Column: pone.0139342.s003.xlsx-6_hr_fold_1_2_p_0_05-Gene_Symbol; pone.0139342.s001.docx-0-Gene_Symbol
Caption: (XLSX)  Click here for additional data file

Paper: PMC4591983
